Paper: PMC11173463
Source: Rummagene, which extracts columns of genes from supplementary tables. Genes are given as human symbols even where the study used another organism, and not in the table's order.

Column: molecules-29-02653.nxml-Table_3-Protein
Genes (7): FLT1, RAF1, IGF1R, FLT4, KDR, EGFR, FLT3
